Paper: PMC6419098 (part 4 of 4)
Source: Rummagene, which extracts columns of genes from supplementary tables. Genes are given as human symbols even where the study used another organism, and not in the table's order.

Column: NIHMS1518957-supplement-3.xls-K-means_Clustering_Genes-Gene_cluster_3
Caption: enriched for genes involved in cytokine activity, inflammation, and angiogenesis (Figures 2B and 2C; **Table S2**)
Genes (133): TES, TUBE1, IFRD1, XBP1, SKA1, NCOA7, KLF6, TTC32, HMGB2, SLC30A1, TXNRD1, ZBTB38, H2BC12, EIF2S2, TMEM267, TARS1, TRIB3, IFFO2, TAGLN, CCDC174, GADD45A, PCK2, TP63, SLC7A1, PNRC2, YAE1, CHD2, RND3, IL1A, PPP1R15B, RIOK3, ASNS, PSPH, PHLDA1, CBX4, H2AC25, GRPEL2, RNF144B, DUSP14, NFKB2, ETNK1, ALDH1L2, HSPA13, PMAIP1, SESN2, GDF15, ERRFI1, RSL24D1, INHBA, ATF3, ARL5B, CCN2, SERPINB8, PTER, PTX3, PPP1R15A, KRT34, LRATD2, FGF2, CHORDC1, CCNB1IP1, PXK, GTPBP2, LURAP1L, RIT1, TSC22D3, STX1A, JDP2, IRF2BP2, TNFAIP2, EGR1, KLF5, H1-0, HERPUD1, IL1B, GTPBP10, UPP1, CCN1, EREG, RP9, FTH1, PLRG1, STC2, KIAA0040, WARS1, PSTPIP2, GNG11, GOT1, EXOSC8, PHLDB2, NUPR1, PSAT1, AHR, SNAI2, FERMT2, SLC6A9, DDIT3, H1-2, CCNA1, H1-10, LMO4, SLC7A11, MTHFD2, AZIN1, CYP1B1, BCL10, TUFT1, PYROXD1, NFKB1, KRCC1, LIF, GPX8, SERPINB2, TSC22D1, CENPA, EIF5, SLC1A5, PPM1B, H2AC6, CHAC1, DDIT4, CARS1, NFE2L2, RELB, SGMS1, LUC7L3, NR3C1, SLC3A2, PHGDH, COX19, HBEGF, SDC4, ATF4

Column: NIHMS1518957-supplement-3.xls-K-means_Clustering_Genes-Gene_cluster_4
Caption: enriched for genes involved in cytokine activity, inflammation, and angiogenesis (Figures 2B and 2C; **Table S2**)
Genes (101): OGT, TWIST2, MED11, MLEC, MARVELD1, PLA2G12A, DR1, CCNI, TMEM183A, EFNA4, CHPT1, CDK2AP2, DUSP7, JTB, OAF, CDK2AP1, CLPTM1L, SLC20A1, MORN2, SS18L2, SUMO3, EI24, SIGMAR1, ZDHHC12, CLMP, TMED7-TICAM2, HDGFL3, TUSC2, HYOU1, COA4, MRPL36, FXN, HEXIM1, RTL8C, PPDPF, MTFP1, UHMK1, MAX, POP7, FAM20B, RNASEH2C, MZT2B, KRT16, TOMM6, PDCL3, MICOS10-NBL1, POLR2L, NET1, TMEM243, PHF19, NCS1, LDOC1, EFNB1, PTRH2, ANAPC15, LRRC8A, C11orf24, FUOM, SRM, UQCC6, VTI1B, HYAL2, CLMB, CRELD2, RAB4A, BPNT2, HEBP2, EIF4EBP2, RNF141, SDF2L1, HSPE1, CLN6, HILPDA, TMEM50B, B4GALT5, NSDHL, SUMO2, HSPA8, BRWD1, NT5DC2, NBL1, DYNLL2, TMEM238, MRPS26, CCND1, IVNS1ABP, MRPL34, ZNF644, TMED7, CSTF3, GEMIN6, SEMA3F, MYDGF, MANF, HPCAL1, TIMM8A, METRNL, CARD8, HSPA5, SELENOW, NETO2

Column: NIHMS1518957-supplement-3.xls-K-means_Clustering_Genes-Gene_cluster_5
Caption: enriched for genes involved in cytokine activity, inflammation, and angiogenesis (Figures 2B and 2C; **Table S2**)
Genes (185): UBE2T, LAD1, PCLAF, NQO1, PFN2, SEMA3C, HMGN5, RPL34, TFAP2A, ADIRF, NDUFAF4, RPL36A, AJUBA, PGBD5, ACYP1, PTGES, FABP5, RPLP2, EPGN, MYCBP, RPL32, DHFR, PALLD, ST14, FOXN2, PCBD2, RGS20, ALDH1A3, SRXN1, NOL12, CMC4, TP53, DEMA1, NUDT3, HYLS1, DKK1, GCLC, PTMS, CHP1, CAMTA1, SLC25A5, CISD3, VAMP2, CRIP2, ARFRP1, RHOD, CENPS-CORT, RPS27, AMIGO2, EEF1E1, VGLL3, RPS5, RPS29, HACD2, GCSH, TRIM29, POLR3K, PCNA, GPX4, SYT8, CKLF-CMTM1, RPL36A-HNRNPH2, CSTA, KCTD1, TOR3A, MAPKAPK3, YBX1, RPL37A, SLC2A4RG, HMGN4, RPL41, PCBD1, THBS1, IMPACT, HMGA2, HNRNPDL, RPL27A, CAV1, OPN3, NPM3, BRI3, TCEAL4, CRIM1, PDCD2L, CAV2, DCXR, COTL1, MAL2, NOP16, TMEM14A, WDR33, FGFBP1, TINAGL1, GINS2, MRPL12, SLC25A1, AP5B1, C19orf33, BMAL1, AVPI1, ANP32E, ZNF695, SFRP1, TRIOBP, ABLIM3, MND1, CTNNBIP1, PID1, C1orf116, EXOSC2, CDCA7L, CMC2, IGFBP3, ANP32B, FAM229B, PRKAG2, TGM1, SET, RPS28, SLC7A5, TUBA4A, RPS20, LY6E, DPYSL2, ALDH3A2, EIF4A2, DCTPP1, PYGB, GSR, CA2, NFIB, CDH1, S100A14, EDN1, XTBD1, ATP1B1, RPL22L1, MPC1, SRSF7, KRT86, CCDC85B, TMEM97, TSTD1, HMGA1, YDJC, RHOF, IL18, BIN1, CHAC2, PGAM5, FKBP5, SMIM11, PAGR1, RPS12, RPL28, GRAMD2B, JUP, NR2C2AP, SNCG, CD24, RPS3, FST, RPL13A, IL1RN, SERPINB5, ADRB2, TMEM141, EEF1B2, CTNNAL1, PIM1, MTFR1, ID3, MCRIP2, KRT8, CKLF, KRT81, DCBLD2, CLDN7, TACSTD2, SNAPC5, AP1AR, PDE6D, HTRA1, NMU, ALCAM

Column: NIHMS1518957-supplement-3.xls-K-means_Clustering_GO-Unnamed_5
Caption: enriched for genes involved in cytokine activity, inflammation, and angiogenesis (Figures 2B and 2C; **Table S2**)
Genes (11): CXCL8, CXCL3, IL20, NRG1, CCL20, IL32, CCL2, TSLP, IL6, CXCL2, CSF3

Column: NIHMS1518957-supplement-3.xls-K-means_Clustering_GO-Unnamed_7
Caption: enriched for genes involved in cytokine activity, inflammation, and angiogenesis (Figures 2B and 2C; **Table S2**)
Genes (12): IL1A, CCL20, IL1B, CCL2, CXCL2, IL20, CXCL8, LIF, IL6, IL24, IL32, CXCL3

Column: NIHMS1518957-supplement-3.xls-N_uORFS-From_Figure_S3D
Caption: enriched for genes involved in cytokine activity, inflammation, and angiogenesis (Figures 2B and 2C; **Table S2**)
Genes (22): AZI2, NFKB2, PTGS2, ICAM1, PRDM1, PPARD, NUCLEOLIN, EZR, SIRT1, IL24, PTX3, KLF4, PER1, CXCL2, CXCL3, NFKB1, NUPR1, LIF, IL6, IL1B, TNFAIP6, VEGFA

Column: NIHMS1518957-supplement-3.xls-N_uORFS-From_Figure_3C
Caption: enriched for genes involved in cytokine activity, inflammation, and angiogenesis (Figures 2B and 2C; **Table S2**)
Genes (11): PDE4D, CCL2, ABL2, FN1, BCL10, ATF4, IL6, CD274, PER1, ERRFI1, DDIT3
